Source: Rummagene, which extracts columns of genes from supplementary tables. Genes are given as human symbols even where the study used another organism, and not in the table's order.

Genes (11): AKAP9, CBFB, CDH1, DNAH11, GATA3, GLDC, MAP3K1, PIK3CA, RB1, SYNE1, TP53
Column: 41598_2019_Article_43006.nxml--Gene

Genes (642): ABAT, ABCE1, ABHD15, ABLIM3, ACACB, ACADS, ACADSB, ACOT1, ACOT2, ACOT4, ACSF2, AEBP2, AFF3, AGO1, AGO2, AGO3, AGTPBP1, AIF1L, AK4, AKIRIN1, AKIRIN2, AKR7A3, AKR7L, ALAD, ALDH4A1, AMACR, AMD1, AMER1, ANAPC1, ANKMY1, ANLN, ANP32E, AOC3, AP1G2, APBB3, APH1B, ARHGAP11A, ARHGEF39, ARHGEF4, ARSG, ASPM, ASTN2, ATAD5, ATG16L2, ATOSA, ATP11B, ATP11C, ATPAF2, AUNIP, AURKA, AURKB, B3GNT5, BAIAP2L1, BBS1, BBS4, BCAM, BCAS1, BCL2L1, BECN1, BEND3, BIRC5, BLM, BLVRB, BMAL2, BRAF, BTG2, BTG3, BUB1, BUB1B, C1QTNF7, CACFD1, CACNA2D2, CALU, CAMTA2, CAVIN2, CBFB, CBR4, CBX2, CBX7, CCDC159, CCDC170, CCDC18, CCNA2, CCNB1, CCNB2, CCNDBP1, CCNE1, CCNJ, CCT4, CDC20, CDC25A, CDC25C, CDC42SE1, CDC45, CDC6, CDC7, CDCA2, CDCA3, CDCA5, CDCA7, CDCA8, CDK1, CDK5RAP3, CDK8, CEBPZ, CENPA, CENPE, CENPF, CENPL, CENPN, CENPO, CENPW, CEP55, CFAP157, CFAP184, CFD, CGAS, CHAC2, CHEK1, CHEK2, CHMP2A, CHORDC1, CHRNA5, CIP2A, CIRBP, CKAP2L, CLDN5, CLEC14A, CLEC3B, CLIC6, CLN3, CLSPN, CMC2, CNN1, CNTD1, COA3, COQ4, CORO1B, CORO1C, COX18, COX6C, CPLX1, CRIP1, CST3, CTDSP1, CTPS1, CTSV, CYB561, CYB5D1, CYB5D2, CYBRD1, DALRD3, DBF4, DCAF11, DCUN1D5, DDIAS, DDX21, DECR2, DEGS2, DEK, DEPDC1, DHFR2, DHRS12, DHRS4, DHRS4L2, DLGAP5, DNA2, DNAAF19, DNAJC1, DNAJC17, DNAJC2, DOK1, DONSON, DRC10, DRC3, DSC2, DSCC1, E2F2, E2F3, E2F8, EBF3, ECSCR, EEIG1, EGFR, ELP2, EML2, EML4, ERCC6L, ESPL1, ETFBKMT, EVA1B, EVL, EXO1, EZH1, FAF1, FAM135A, FAM171A1, FAM47E, FANCA, FANCB, FANCD2, FBXL5, FBXO5, FGD3, FIGNL1, FLYWCH2, FOXM1, FOXS1, FSTL3, G6PC3, GABRD, GALNT3, GAPDH, GHDC, GINS1, GINS3, GINS4, GMPR2, GMPS, GNG11, GNPTG, GPR19, GPSM2, GRB2, GTPBP4, GTSE1, H2BC5, HACD3, HASPIN, HAUS4, HAUS6, HDAC2, HEBP1, HELLS, HEMK1, HENMT1, HIC1, HJURP, HNMT, HNRNPLL, HSPA12B, HSPA14, HTR2B, IFRD1, IFT140, IFT43, IFT46, IGFBP4, IGFBP6, IKBKB, ILF2, INPP4B, INPP5K, INTS8, IQCB1, IQGAP3, ITPK1, JMJD8, KANK3, KCMF1, KCNJ11, KCTD6, KDM4B, KDM8, KIF11, KIF14, KIF15, KIF18A, KIF18B, KIF20A, KIF23, KIF2C, KIF4A, KIF9, KIFC1, KLF2, KNSTRN, KNTC1, KPNA2, KRT222, LAMB2, LAPTM4B, LBR, LCMT2, LDHB, LIN9, LIPE, LMF1, LMNB1, LMNTD2, LOXL1, LRIG1, LRP8, LRPPRC, LRRC17, LRRC46, LRTOMT, LSM2, LUC7L, LYRM9, MAD2L1, MAGED2, MAN1C1, MAN2B2, MAOA, MAP3K12, MAP3K7, MAPT, MASTL, MCCC2, MCM10, MCM2, MCM4, MCM6, MCM8, MDP1, ME1, ME2, MED11, MELK, MEMO1, METTL25B, MIEF2, MIF4GD, MIS18A, MKI67, MKS1, MMP17, MMRN2, MMS22L, MPHOSPH6, MPZL2, MRFAP1L1, MRS2, MSANTD3, MSH2, MSH6, MTBP, MTFR2, MTHFD1L, MTHFD2, MYBL2, MYH11, MYL5, MYO10, MYO1C, MYO5C, NAA15, NAA50, NAA60, NADSYN1, NAE1, NAGLU, NAT1, NBR1, NCAPD2, NCAPG, NCAPG2, NCAPH, NCOA7, NDC80, NDUFAF1, NDUFAF4, NEIL3, NEK8, NFIL3, NFYA, NHERF1, NHLRC4, NICN1, NIP7, NOVA1, NT5C2, NUDCD1, NUDT18, NUDT6, NUF2, NUMA1, NUP153, NUP155, NUP205, NUS1, NUSAP1, NXPH3, OCEL1, OIP5, ORAI3, ORC1, ORC6, P2RX4, P4HTM, PAK1IP1, PANK1, PBK, PCBD2, PCED1A, PCGF6, PDCD4, PDGFD, PDK1, PDK2, PDSS1, PDZK1, PEX11G, PHF12, PIGQ, PIGV, PIK3IP1, PIMREG, PIP5K1C, PISD, PLAT, PLEKHG3, PLK1, PLK4, PNO1, PNRC1, POLA2, POLD4, POLM, POLQ, POM121, POM121C, POPDC2, PPARA, PPARD, PPP1CB, PREP, PREX1, PRIM2, PRKX, PRNP, PRRT3, PSAT1, PSMB2, PSMD14, PSME4, PSMG1, PSRC1, PUM3, PUS7, PVR, QDPR, QKI, R3HDM1, RAB11FIP3, RABEP1, RACGAP1, RAD51AP1, RAD54B, RAD54L, RAMP2, RAMP3, RAP2A, RAPGEF3, RARA, RAVER2, RBL1, RBM15, RBMS1, REEP5, RETREG3, RETSAT, RFC2, RFC4, RFWD3, RGS5, RIBC1, RINT1, RIOK1, RIPK2, RLF, RNF135, ROGDI, RPF2, RPH3AL, RPL39L, RRM2, RSAD1, RTKN2, RUMY2, RUNDC1, SACK1D, SASS6, SCAMP4, SCML2, SCN1B, SCUBE2, SDF2, SEC14L2, SEMA3G, SERBP1, SERHL2, SF3B3, SGO1, SGO2, SGSM2, SH3GLB2, SHCBP1, SIGIRR, SIN3A, SIRT3, SKA1, SKA3, SKP2, SLC16A1, SLC16A6, SLC24A1, SLC37A3, SLC39A6, SLC49A3, SLC7A5, SLC7A8, SMARCE1, SMC4, SMG6, SMIM1, SMIM13, SMIM8, SMOC2, SMPD3, SOS1, SPAG5, SPARCL1, SPATA20, SPC25, SPOP, SRPK1, SRRM3, SSH3, STARD10, STC2, STIL, STK26, STMN1, STRADA, STRAP, SUOX, SUPT4H1, SURF1, SUSD3, SUV39H2, SYNC, SYNCRIP, SYS1, SYTL4, TADA2B, TAF13, TAF5, TAL1, TAMALIN, TARS1, TBC1D7, TBC1D9, TCEAL1, TCEAL3, TCEAL4, TCEAL6, TCP1, TET3, TEX10, THSD1, THSD4, THTPA, TICRR, TIMCC, TIMM8A, TINF2, TK2, TKFC, TM9SF1, TMEFF1, TMEM123, TMEM170A, TMEM204, TMEM205, TMEM25, TMEM26, TMEM86A, TMPO, TMSB15B, TNFSF12, TOB1, TOP2A, TOPBP1, TPD52L1, TPI1, TPPP3, TPX2, TRIM3, TRIP13, TRMT11, TROAP, TRPM4, TRRAP, TSLIG3C, TSPAN31, TTK, TUBB, TUBG2, TUT4, UBE2C, UBE2E3, UBE2T, UCHL5, URB2, USHBP1, USP1, USP10, USP39, UTP4, VAMP2, VANGL2, VEGFA, VIPR1, VMP1, VPS54, WDHD1, WDR43, WFS1, WWP1, XBP1, XPO1, XPO5, XPOT, XRCC2, XYLT2, YES1, YPEL2, ZBTB4, ZDHHC24, ZFP69B, ZFYVE28, ZMYND10, ZNF124, ZNF462, ZNF467, ZNF518B, ZNF552, ZNF652, ZNF688, ZNF703
Column: 41598_2019_43006_MOESM2_ESM.xlsx-Table_S3B-Table_S3B_List_of_DEGs_relative_to_CYB5D2_downregulation_in_breast_cancers
Caption: In the Metabric and TCGA-Cell datasets, 4981 and 660 DEGs were respectively identified (Tables **S3A,B**)  Table S3

Genes (464): ABAT, ABCE1, ABHD15, ABLIM3, ACACB, ACADSB, ACOT1, ACOT2, ACOT4, AFF3, AGO1, AGO2, AGO3, AGTPBP1, AIF1L, AKIRIN2, AKR7A3, AMACR, AMER1, ANAPC1, ANKMY1, ANLN, APBB3, APH1B, ARHGAP11A, ARHGEF4, ARSG, ASPM, ASTN2, ATAD5, ATOSA, ATP11B, ATP11C, ATPAF2, AUNIP, AURKA, AURKB, B3GNT5, BAIAP2L1, BBS1, BBS4, BCAM, BCAS1, BCL2L1, BECN1, BEND3, BIRC5, BLM, BRAF, BTG2, BTG3, BUB1, CACNA2D2, CALU, CAMTA2, CAVIN2, CBR4, CBX2, CBX7, CCDC170, CCDC18, CCNA2, CCNB1, CCNB2, CCNDBP1, CCNE1, CDC20, CDC25A, CDC25C, CDC42SE1, CDC45, CDC7, CDCA2, CDCA3, CDCA5, CDCA7, CDCA8, CDK1, CDK8, CEBPZ, CENPA, CENPE, CENPF, CENPL, CENPN, CENPO, CENPW, CEP55, CFAP184, CFD, CGAS, CHAC2, CHEK1, CHEK2, CHMP2A, CHORDC1, CHRNA5, CIP2A, CIRBP, CKAP2L, CLDN5, CLEC14A, CLEC3B, CLIC6, CMC2, CNN1, CNTD1, COA3, CORO1C, COX6C, CPLX1, CRIP1, CST3, CTDSP1, CTPS1, CTSV, CYB5D2, CYBRD1, DALRD3, DCAF11, DCUN1D5, DDIAS, DECR2, DEGS2, DEK, DHRS12, DHRS4, DHRS4L2, DLGAP5, DNA2, DNAAF19, DNAJC1, DONSON, DRC3, DSC2, DSCC1, E2F2, E2F3, EEIG1, EGFR, ELP2, EML4, ERCC6L, ESPL1, EVA1B, EVL, EXO1, FAM171A1, FANCB, FANCD2, FBXL5, FBXO5, FGD3, FLYWCH2, FOXM1, FSTL3, G6PC3, GAPDH, GINS3, GINS4, GMPR2, GMPS, GNG11, GNPTG, GPR19, GPSM2, GRB2, GTPBP4, GTSE1, H2BC5, HACD3, HASPIN, HDAC2, HEBP1, HELLS, HENMT1, HJURP, HNMT, HNRNPLL, HSPA14, HTR2B, IFRD1, IFT140, IFT43, IFT46, IGFBP4, IGFBP6, ILF2, INPP4B, INTS8, IQGAP3, JMJD8, KANK3, KCNJ11, KCTD6, KDM4B, KIF11, KIF14, KIF15, KIF18A, KIF20A, KIF23, KIF2C, KIF4A, KIF9, KIFC1, KLF2, KNTC1, KPNA2, KRT222, LAMB2, LBR, LCMT2, LDHB, LIN9, LIPE, LMNB1, LMNTD2, LOXL1, LRIG1, LRP8, LRPPRC, LRRC17, LRRC46, LSM2, LYRM9, MAGED2, MAN1C1, MAOA, MAP3K12, MAP3K7, MAPT, MASTL, MCM10, MCM2, MCM4, MCM6, MCM8, MDP1, ME1, ME2, MELK, MEMO1, METTL25B, MIF4GD, MKI67, MMS22L, MPZL2, MRFAP1L1, MSANTD3, MSH2, MSH6, MTBP, MTHFD1L, MYH11, MYL5, MYO10, MYO5C, NAE1, NAT1, NBR1, NCAPD2, NCAPG, NCAPG2, NCOA7, NDC80, NDUFAF1, NDUFAF4, NEIL3, NFIL3, NHERF1, NIP7, NOVA1, NT5C2, NUDT18, NUDT6, NUF2, NUP155, NUP205, NUSAP1, NXPH3, OIP5, ORAI3, ORC1, ORC6, P2RX4, P4HTM, PAK1IP1, PANK1, PBK, PDCD4, PDGFD, PDK1, PDK2, PDSS1, PDZK1, PEX11G, PIGQ, PIGV, PIK3IP1, PIMREG, PISD, PLAT, PLK1, PLK4, POLA2, POLD4, POLQ, POM121C, PPARA, PPARD, PREP, PREX1, PRKX, PRRT3, PSAT1, PSMB2, PSMD14, PSME4, PSMG1, PSRC1, PUM3, PUS7, PVR, QDPR, R3HDM1, RAB11FIP3, RABEP1, RACGAP1, RAD51AP1, RAD54B, RAD54L, RAMP2, RAMP3, RAP2A, RAPGEF3, RARA, RAVER2, RBL1, RBM15, RBMS1, REEP5, RETSAT, RFWD3, RGS5, RIPK2, RLF, RNF135, ROGDI, RPF2, RPH3AL, RUNDC1, SACK1D, SASS6, SCN1B, SCUBE2, SDF2, SEC14L2, SERBP1, SERHL2, SF3B3, SGO1, SGO2, SGSM2, SH3GLB2, SIN3A, SKP2, SLC16A6, SLC24A1, SLC39A6, SLC49A3, SLC7A5, SLC7A8, SMIM1, SMIM13, SMOC2, SMPD3, SPAG5, SPARCL1, SPATA20, SPC25, SRPK1, SRRM3, SSH3, STARD10, STC2, STIL, STK26, STMN1, SUOX, SUPT4H1, SURF1, SUSD3, SYNC, SYNCRIP, SYTL4, TAF13, TAF5, TARS1, TBC1D7, TBC1D9, TCEAL1, TCEAL4, TEX10, THSD1, THSD4, THTPA, TICRR, TIMCC, TIMM8A, TINF2, TK2, TKFC, TM9SF1, TMEM123, TMEM170A, TMEM204, TMEM205, TMEM26, TMSB15B, TOB1, TOP2A, TOPBP1, TPPP3, TPX2, TRIM3, TRIP13, TRMT11, TROAP, TRRAP, TSPAN31, TTK, TUBB, TUBG2, TUT4, UBE2C, UBE2T, UCHL5, URB2, USP1, USP10, USP39, UTP4, VAMP2, VANGL2, VEGFA, WDR43, WFS1, WWP1, XBP1, XPO1, XPO5, XYLT2, YES1, YPEL2, ZBTB4, ZFP69B, ZFYVE28, ZMYND10, ZNF462, ZNF518B, ZNF552, ZNF688, ZNF703
Column: 41598_2019_43006_MOESM2_ESM.xlsx-Table_S3C-Table_S3C_Genes_with_their_expression_altered_in_both_the_Metabric_and_TCGA_Cell_2015
Caption: In the Metabric and TCGA-Cell datasets, 4981 and 660 DEGs were respectively identified (Tables **S3A,B**)  Table S3

Genes (93): ACOX2, ADIRF, AFF3, AGR2, AGR3, ANG, ANKRD30A, APOD, BCL11A, BMPR1B, CA12, CALML5, CAPN8, CBX2, CCNE1, CDC20, CDCA7, CLIC6, CMBL, CPB1, CRIP1, CYB5A, CYB5D2, CYBRD1, CYP4X1, CYP4Z1, DACH1, DNAJC12, DNALI1, EEF1A2, ELF5, ESR1, FBP1, FDCSP, FOXA1, FOXC1, FSIP1, GABRP, GAMT, GATA3, GFRA1, IGF1R, IL6ST, KIF1A, KRT6A, KRT6B, KRT81, LAD1, LCN2, MAPT, MLPH, MMP7, MUC1, NAT1, NOSTRIN, PHGDH, PI3, PIP, PLAT, PPP1R3C, PROM1, PSAT1, RARRES1, REEP6, ROPN1, S100A8, S100A9, SCGB1D2, SCGB2A2, SCUBE2, SERPINA3, SERPINA5, SLC39A6, SLC40A1, SLC44A4, SLC7A2, SLC7A5, SLPI, SPDEF, STC2, STMND1, SUSD3, SYBU, TBC1D9, TFF1, TFF3, THBS4, TMSB15A, TTK, UBE2C, VGLL1, XBP1, ZG16B
Column: 41598_2019_43006_MOESM2_ESM.xlsx-Table_S3D-Table_S3D_List_of_top_DEGs_in_the_Metabric-DEGS
Caption: In the Metabric and TCGA-Cell datasets, 4981 and 660 DEGs were respectively identified (Tables **S3A,B**)  Table S3

Genes (25): ANAPC1, BUB1, CCNA2, CCNB1, CCNB2, CCNE1, CDC20, CDC25A, CDC25C, CDC45, CDC7, CHEK1, CHEK2, E2F2, E2F3, ESPL1, HDAC2, MCM2, MCM4, MCM6, ORC6, PLK1, RBL1, SKP2, TTK
Column: 41598_2019_43006_MOESM3_ESM.xlsx-Table_S4A-Table_S4A_Common-DEGs_upregulated_in_the_hsa04110_Cell_cycle_gene_set_of_KEGG
Caption: in progesterone-regulated oocyte maturation, cell cycle, and oocyte meiosis (Table 4; Fig. S9; Tables **S4A–C**)  Table S4

Genes (13): ANAPC1, AURKA, BUB1, CCNB1, CCNB2, CCNE1, CDC20, CDC25C, ESPL1, FBXO5, PLK1, PRKX, SGO1
Column: 41598_2019_43006_MOESM3_ESM.xlsx-Table_S4B-Table_S4B_Common-DEGs_upregulated_in_the_hsa04114_Oocyte_meiosisgene_set_of_KEGG
Caption: in progesterone-regulated oocyte maturation, cell cycle, and oocyte meiosis (Table 4; Fig. S9; Tables **S4A–C**)  Table S4

Genes (10): ANAPC1, BRAF, BUB1, CCNA2, CCNB1, CCNB2, CDC25A, CDC25C, PLK1, PRKX
Column: 41598_2019_43006_MOESM3_ESM.xlsx-Table_S4C-Table_S4C_Common-DEGs_upregulated_in_the_gene_set_of_hsa04914_Progesterone-
Caption: in progesterone-regulated oocyte maturation, cell cycle, and oocyte meiosis (Table 4; Fig. S9; Tables **S4A–C**)  Table S4

Paper: PMC6488675
